Paper: PMC6201497
Gene lists read by software from the paper's tables and supplementary files (Rummagene). Names were converted to human gene symbols, whatever the organism studied; row order is not kept.

Column: ECAM2018-3549312.nxml--Unnamed_1
Caption: predicted targets of these drugs were membrane receptors, enzymes, kinases, proteases, or transporter proteins (**Table 6**)  The selected potential targets of the compoundsCHRM4CHRM1CHRM2CHRM5CHRM3BCHEADRA2ACYP2D6ADRA2BADRA2CACHEHTR2AHTR2CHTR2BSIGMAR1
Genes (15): ERBB3, APP, MMP9, APLP2, EGFR, MMP2, MBNL1, MAPT, MBNL3, MBNL2, SNCG, TDP1, ERBB2, SNCA, SNCB

Column: ECAM2018-3549312.nxml--Unnamed_2
Genes (15): HTR1A, ACHE, DRD2, OPRD1, DRD1, MAPK14, OPRM1, BCHE, HTR2A, MAPK10, MAPK9, MAPK11, MAPK8, MAPT, HTR1B

Column: ECAM2018-3549312.nxml--Unnamed_3
Genes (15): HDAC2, DRD3, CTSL, DYRK1A, SIGMAR1, MBNL3, DRD2, MAOB, HDAC3, MAPT, MAOA, MBNL2, MBNL1, HDAC1, HDAC6

Column: ECAM2018-3549312.nxml--Unnamed_4
Genes (15): SLC6A3, HTR1A, HSD11B1L, TDP1, HTR1D, BACE2, CXCR3, MAPT, BACE1, SLC6A2, HSD11B1, LDLR, HTR1B, LRP8, VLDLR

Column: ECAM2018-3549312.nxml--Unnamed_5
Genes (14): MBNL3, GLO1, APP, TDP1, AKT3, TLR9, MBNL1, AKT1, MAPT, HSD17B12, CRYZ, MBNL2, AKT2, HSD17B3

Column: ECAM2018-3549312.nxml--Unnamed_6
Genes (15): HTR2A, HTR2B, ADRA2B, HTR2C, SIGMAR1, CHRM1, ACHE, ADRA2C, CHRM3, CHRM5, CHRM2, CYP2D6, BCHE, ADRA2A, CHRM4
